Paper: PMC5737967
Source: Rummagene, which extracts columns of genes from supplementary tables. Genes are given as human symbols even where the study used another organism, and not in the table's order.

Column: pone.0186678.s002.docx-0-Nearest_gene
Caption: the array contained 20 SNPs in 13 loci for which genotype data was available (**S2 Table**)  Summary of reported POAG-associated SNPs.P values from logistic regression analysis adjusted for age and sex in the GWAS are displayed (far right). Genotype method for primary screening is displayed. If the SNP is imputed, info score is displayed. NA indicates that the SNP is not included in the custom chip or was not polymorphic. Chr, chromosome, SNP, single nucleotide polymorphism; bp, base pair.(DOCX)  Click here for additional data file
Genes (12): ABCA1, ABO, AFAP1, ATXN2, FNDC3B, FOXC1, GAS7, GMDS, PMM2, SIX6, TMCO1, TXNRD2
